Paper: PMC10661731
Gene lists read by software from the paper's tables and supplementary files (Rummagene). Names were converted to human gene symbols, whatever the organism studied; row order is not kept.

Column: 10875_2023_Article_1547.nxml--Gene
Caption: of CD46-dependent aHUS is modified by inflammatory events such as infections or even vaccinations [**2**]  Non-CD46 rare immunodeficiency-related gene variants filtered in WESNCF2BLMTNFRSF4NBNPLCG2STXBP2TBX1CYBBCR2SMARCAL1CARD11POLEMEFVNOD2IL17RA
Genes (15): BLM CARD11 CR2 CYBB IL17RA MEFV NBN NCF2 NOD2 PLCG2 POLE SMARCAL1 STXBP2 TBX1 TNFRSF4
